Paper: PMC11735407 (part 2 of 6)
Source: Rummagene, which extracts columns of genes from supplementary tables. Genes are given as human symbols even where the study used another organism, and not in the table's order.

Column: 41588_2024_2025_MOESM3_ESM.xlsx-S3-Unnamed_35
Genes (1198): IER5, PCGF1, COA6, TPD52L2, RPRD2, PURA, DARS2, CNN2, SETD1A, HEXIM1, SHC2, ITPK1, PPFIBP1, DBP, SAMD4A, YBX3, OPA3, ACTN1, HOOK2, BTG2, TRIL, ARHGEF1, NREP, ZNF703, JUND, TBCB, TSPYL4, LRP11, DUSP16, YY1AP1, LAMA2, CLCN6, BIN1, ZNF524, UNG, SPECC1L, PTPN2, MICU2, NAGPA, H2AZ1, ARL4C, PCNA, CDC5L, NUPR1, CSNK1G2, CLIP4, ZNF114, PDLIM4, ST3GAL1, COMTD1, STAM2, SAMD1, SRSF2, TNPO2, PPP2CA, NUDT19, GGN, ADCK1, LYRM2, XBP1, GABPB2, ORAI3, ZNF423, TMEM87A, AJUBA, KAT5, MATCAP2, TNFRSF12A, ZNF34, ZNF668, COQ10A, TRIM8, USF2, MIER1, PRRT2, TSKU, WEE1, PQBP1, MARVELD1, PPM1A, PNRC1, RPLP0, MLLT6, HAGH, MAPK6, IRF3, DNAJB12, RNF6, FANCF, UHRF1, PPP3CB, CATSPERG, ING1, ATXN7, HDLBP, YAP1, BRMS1L, MYEOV, MIF4GD, CBFB, SPRY2, YAF2, BRPF3, TENT4A, DDIT4, PAN3, HCFC1, TROAP, GPAT4, NCOA1, NFKBID, DOLPP1, MBD3, SRCAP, FLRT2, EDIL3, EIF4A2, SLC39A4, CMTM3, SIN3A, AEN, ARID1A, SMAD5, ANP32E, ERF, LAT2, PPP1R9B, PCBP1, MSANTD3, KPTN, NNMT, JAG2, RNPEPL1, TP53I13, RASA1, TGFB1, CDC25B, SMARCB1, CCDC9B, F12, HIGD2A, PATJ, SGMS1, UBA6, SUB1, SPCS3, YWHAQ, SVIL, QRICH1, TIPRL, ATN1, ZFP64, TRAPPC13, FAM13B, FSTL3, ALG9, WDR13, ECHDC1, CDIP1, NHSL3, MPDU1, HIVEP2, COL4A2, C2CD5, RPL15, CAAP1, MYADM, ENTPD4, ATG3, MRPS34, KIFC2, ARAP3, CNN3, PPIC, PBX2, SFPQ, CHRAC1, GABARAPL1, TMEM231, DDX59, SLC6A8, PCGF2, OTUD5, PRR14, USF3, BRD4, DUSP28, ZDHHC14, SLC19A1, TAGLN2, CDK16, TPM2, TMED1, PFN1, HMGB1, RHOQ, LANCL2, STAG1, MAP3K2, PTPRK, ACTL6A, SYNE1, ARHGAP21, TBKBP1, BTBD10, ROR2, WDR82, ALDH16A1, VEGFB, ANKRD52, EFNA5, DPP10, SLC29A2, ZHX1, CFAP410, MSH3, MON1B, AP1M2, SOS1, METTL21A, NIN, SETD5, TAF5L, ZCCHC18, ERGIC2, PNPLA6, SENP7, ANP32A, RRBP1, BICD1, RNF103, CREBRF, CTDSP1, CDKN2C, NNT, MRPL48, TDRD3, SIPA1L1, PTMS, XKR5, RIOX1, CCND2, LGALS8, CDK12, PGBD2, HOXB9, NRSN2, CD2BP2, PALLD, KATNAL1, PHAX, FKBP4, NUBP1, SMIM29, PAGR1, MTUS1, PGPEP1, COPS3, POLD4, PAN2, DTWD2, NDUFS8, AGPAT5, DAZAP2, HOXC4, RNH1, ARHGEF25, MAP4K4, SRSF6, SMIM13, BRD2, TRIO, TARBP2, SLC22A5, DLG1, MTHFS, POLR2H, GASK1B, MRPL51, KLF12, CETN3, SP3, TOM1, TM9SF3, HOXD8, CAMTA2, JUNB, RSRP1, RNF220, RARA, HNRNPF, CUEDC1, TMEM254, EFHC1, HSP90AB1, PBRM1, INPP4B, CCDC97, TMBIM4, ABCA3, KIAA1614, TUBB, ASF1A, LRP10, SPG21, FOXP1, CREBZF, USP22, TPI1, PDP1, CHTF8, MRC2, ZNHIT6, PSIP1, IRF2BPL, WDR26, CDH2, CNIH3, KLF10, HOXA9, SNX5, ITSN2, DNAJB1, SPIN1, ASXL1, GPATCH3, WWTR1, ARL6IP4, COQ7, CCNL1, ZBTB3, POGK, DRAP1, IGFL4, TNRC6B, MAP3K6, C9orf40, DCAF6, KAT6B, DDX3X, ISCA1, PRKCE, COQ10B, CREBL2, TSC22D2, LONRF1, FSIP1, FAM89B, CALR, CSRNP1, UBE2M, ENO1, GABBR1, ZC3H14, NAA38, ZNF215, OARD1, PHLDA2, TIAL1, ELOVL1, AGA, TMEM91, CLSTN3, RO60, RSAD1, PHTF1, RBM3, ADI1, RBX1, CORO2B, NAB1, ZNF740, TUBB6, LUC7L, CGGBP1, PROSER3, CLDN12, GNG12, MVP, FBXL8, DDX11, XPO1, RCOR3, MIDN, ARHGEF11, GPHN, SYS1, ANKRD17, ISG20L2, MUS81, CTBP2, NR2F2, FLNA, RUSC1, ZNF580, KANSL1L, PKP4, ZFAT, PRXL2C, FBXO7, PPP2R3C, TNNT1, ZNF608, PLEKHA5, MIEF2, STK32C, HSF1, VPS25, DHRS3, TUFM, LRP8, PHF21A, SETD9, ARMC5, MCM7, NPEPPS, TMEM53, MYH9, KLF3, RSBN1L, WSB2, SNX33, VEGFA, ARID1B, RANGRF, STUB1, PHC1, CEP97, HEATR6, PTMA, DCPS, AFF1, ZBTB1, FGF11, ILRUN, SPATA6, DPY19L3, SARS1, NRDC, SMG1, SPHK1, ERCC1, ST3GAL2, CD63, MED15, SIRT1, SH3TC2, SMAD7, YARS2, UBE2R2, TMEM17, KCNIP3, EEF2, PRKRA, VASP, MTIF3, DNAJC9, NHEJ1, PPP1R11, CHMP3, LMO4, H4C16, SOX6, THUMPD1, RPP40, EPHA2, LGALSL, INHBA, TCF7L2, ZNF75A, ARMCX3, PTPN18, SUMO2, HHAT, TFPT, TRAM1, GLI3, JMJD8, MAPKAPK2, RPL28, MEIS2, IL15, STX3, H1-4, INTS10, LUC7L2, EIF5, ACTR2, BBC3, ANKRD28, PPT2, ASPH, KAZALD1, DHPS, RASEF, ACYP1, AP1AR, HBP1, CPEB4, ANP32B, C10orf143, ATP6AP1, TAF8, CLASP1, KLHL42, PEMT, HNRNPD, TPM1, FDXACB1, EIF1, BLOC1S2, TOR1AIP1, PHYKPL, MAPK1IP1L, WAPL, RFX7, LARP1, CPEB1, RUFY2, IL11, SEPHS1, SLC3A2, RUFY1, TMEM200C, EIF4E2, MIB1, HDAC9, MAGIX, P4HTM, RSRC1, ANXA2, SLC35H1, SNUPN, VLDLR, HP1BP3, BPTF, GULP1, KLHL5, INO80D, ZNF579, UBQLN1, SMARCA2, PPP2R5A, UBTD2, KHDC1, VGF, SLC38A2, BAZ1A, SLC25A1, HIPK3, CCDC91, NFKB1, TSHZ3, USE1, LAYN, CDK10, CENATAC, XPC, RBBP6, GTF2A1, LTBR, EIF4G3, SEMA4C, FPGS, CCDC7, TSPYL1, ZBTB35, GADD45A, ADAMTS6, VARS1, SERPINE1, ITGB1BP1, DALRD3, WDR46, RFNG, PPP1R15A, YLPM1, RPF1, SRF, PRR5, APPBP2, ATP8B3, RBBP8, DAG1, STARD7, WTAP, HDGFL3, THBS1, COX17, IGFBP7, CREBBP, C19orf53, TBC1D22B, EDEM1, NFE2L2, SEPHS2, MND1, FAABTP, SNRNP35, MED22, SLC25A38, MEIG1, SMAD2, RIPK1, YBX1, PPP1R18, KLC2, PSMA4, ZNF496, DUSP15, CPSF7, SH3GLB1, DCAF11, FOXC1, NME3, TSPAN5, ENDOV, AMIGO2, FNDC3A, ZBTB11, C8orf82, ZNF33B, SPACA9, CCT2, EBAG9, DUSP22, NUCLEOLIN, CDK13, SMG9, TCIRG1, TBC1D5, LIMD2, ATXN7L3, KRT8, PDCL3, JDP2, ACAT2, BNIP3L, IBA57, ABI3, TEAD2, REPIN1, AKAP8, LGALS1, N4BP2, TUBA1C, SHB, HOXA10, CLSPN, PHPT1, GMPR2, SLC43A3, RAB13, GRID1, SREBF1, DHRS12, CUL4B, HNRNPL, DNAJC28, ZNF790, DDX6, NR4A2, SF1, ZZZ3, VPS37C, SPESP1, DNAJC17, VANGL2, OBSL1, SPRED2, BMP4, MYO1E, DHX9, SRSF7, USP16, LDHA, SESN1, ANKIB1, HLA-C, HNRNPH1, TSPAN4, BAX, KCTD15, RBM6, ITGB1, PDLIM7, AP1G2, ACTB, ACBD5, HMGXB4, C1GALT1, LDLRAD4, CDK2AP1, FMC1, ATXN2L, ATRAID, TJP2, NOL3, SLC2A12, GPX4, STARD3, NCF2, CASD1, LRRC14, PDCD6IP, MN1, DEAF1, HOXC13, TET3, CKB, ASH2L, PUF60, MAST4, ZNF827, ZDHHC17, HSPB1, PUM2, TGIF1, SPACA6, IQCK, ZBTB14, TMEM18, MICALL1, TOB1, RBM38, CENPM, DDAH1, DDX31, MBNL1, TMEM65, LENG8, ARFGEF1, ZNF181, LSP1, LCOR, INO80B, ZNF768, STAMBP, PSMD2, UBC, GMEB2, DNAJC13, PTCH1, SIX5, ZBTB2, PCDH7, RSPH3, ACVR1, HMGA2, TAFA5, PDE1C, HSPA12A, TMEM150A, GABPB1, PDGFC, ASAH1, DGKA, ZNF687, CCT6A, BCL2L1, LDLR, PPP3CA, ARF5, KIF1C, SATB2, CDYL2, UPF3A, SKIL, CDK6, PPP1R14B, CTDNEP1, TEP1, WDR7, MMS19, PCIF1, TMEM214, CHD4, HIRIP3, PPIL2, MRPL58, MOB1A, PPP6R1, ARMC10, EFCC1, RFX5, RECQL4, LCA5, ZNF783, MYO1C, TRPC1, ZNF713, NT5C, TMEM263, GTF2I, CDK9, TUBA1A, LMNB1, SPTBN1, CD151, CRYM, TMEM242, GADD45B, KCNC4, TAF15, RPL26L1, SOX12, BMAL2, ARSJ, RPS2, ARHGEF40, NCOR2, MGAT4B, PPP1R13L, CNOT6, HNRNPU, AHNAK, ENSA, NFYC, BHLHE40, BCL7B, CSE1L, SPOP, KMT2D, UBE2D3, TJP1, IDH1, TTL, OCIAD2, ARHGEF3, TBX3, H4C2, RBM18, CHD7, UBTF, FAM174C, PLCXD2, ZNF236, SLC43A2, SOD1, STX4, PEX14, KDM6B, HOXA11, ABCC10, HMBS, STAG2, DNMT1, TBL1XR1, AAK1, MOAP1, SIRPA, CDR2, TTYH3, CCDC102A, TCAIM, JAK1, ZYX, TXNDC15, TLE3, AOPEP, NEDD4L, MCC, SOWAHC, TMEM35B, RNF111, MNT, PYGO1, CIRBP, NDUFA6, CCN1, CHMP4A, ING2, CNOT2, FAM114A1, HOXB6, SDC1, PANK1, ZNF432, LOXL4, BAG2, H1-0, MBOAT7, AMPD2, ZNF622, GALNS, NCSTN, C6orf120, FAM111A, TDG, VAV2, UBE2Z, FADS1, ANKRD54, GLUD1, L1CAM, RPL10, ODF2L, BEX4, ZNF48, CFL1, NCOA2, ZDHHC2, GBE1, FOSB, PPP1R16A, SCAF8, ALDOA, ST3GAL6, FSCN1, FAM193B, ZNF846, ZFP69B, PIGU, CEP95, NINL, PHF19, TCF20, BACH1, PSORS1C1, ZNF644, ANTKMT, MAZ, TCEA1, GALNT6, FUS, ACP7, RUFY3, TRIM47, HOXC10, PIP5K1A, CACNB3, JADE2, GPX8, FRMD5, EIF4G1, GAPDH, STK35, IRF2BP2, ANKRD12, CDC42EP4, UBXN8, ZKSCAN2, GAS6, FBRS, EPM2A, NOP56, NDRG2, TLCD1, EMP3, UBXN6, PIGW, PRSS16, STAT6, SEPTIN9, FZD6, CZIB, TEDC1, FAM168B, ANLN, ZIM2, RABAC1, ORMDL1, PNKP, YWHAZ, S100A16, COG1, P3H3, XRN2, COL6A2, RFK, TM4SF19, RALBP1, OXR1, ARHGEF17, RREB1, KANSL1, FHOD1, CISD2, FBXL14, CDKN1A, LOC128125822, CERS5, ZNF283, RTL6, PABIR2, ZNF22, FUCA2, BAG6, AASDH, MSL1, HIVEP1, ZNF566, GNAI2, WAC, LASP1, IL4I1, PLEC, POLE4, SCARB2, WBP1L, SRBD1, IFT140, MKRN3, NRBP1, APOLD1, CAPRIN1, TGFB2, FOXJ2, S100A10, ZNF384, LIPT2, EP300, ZNF274, CREM, ITGA3, ATF7IP, PDGFA, ZBTB7A, PRAME, ZNF514, SKIDA1, AVL9, CKAP2, ZNF219, MCM4, ABHD12, PKN2, MAGEF1, GLI2, FAM110C, PTOV1, ZNF33A, ANXA5, BORCS7, EVA1C, PAM, ERBIN, FLII, ACTG1, FZD7, YY1, ZEB1, KLHL24, CFAP418, SMG6, LDB1, FANCC, SAP130, UXT, PKM, HOXC11, SINHCAF, SOX9, ETV4, MAF, HOXB2, TINF2, ENY2, RGL2, ARAF, PCBD1, MEPCE, MANEA, NDST1, DPH6, RPS6, EIF4B, GSE1, SFXN5, SNAPIN, GNAS, S100A2, USP5, HSCB, NFE2L1, NDUFAF8, CIC, ZNF142, HPS4, NEK7, ZNF398, FHL2, CTPS1, CEP135, CLCF1, C1orf53, SMAGP, PYROXD1, HCFC1R1, BCAR3, SMAP1, RHOC, AHNAK2, AK4, SMTN, ELP6, SLC30A1, ZNF335, TP53, CCDC171, PMEPA1, ZBTB47, TUBA1B, ZFP36L1, RRM2, MTA2, ZFP36L2, TUBB3, AKT1S1, SLC61A1, CCND1, MRPL43, BCL9L, MTMR10, CDC42BPG, UGCG, IQSEC1, BTG3, IRX3, TCP11L1, ZNF503, LACTB, VPS9D1, HMGN2, SRSF8, SMC2, NOP53, CDC7, EPC2, TMEM135, TFIP11, SPPL2A, SIAH1, DDB2, HNRNPK, TSC22D1, ZBTB21, MYC, PTS, CENPH, KLHL17, PTPN12, SPSB2, NR3C1, DNAJB5, PIK3R1, TENM3, ADNP, POLR1H, CYP20A1, NFX1, ZFP62, RNF217, ETV6, PIM3, SRRM2, SLC25A51, ZCCHC3, SMC1A, WBP1, DDX43, JADE1, SLC52A2, MTHFD1L, SFMBT1, RBMS3, PTP4A2, GRINA, EOGT, FBXL17, CHD3, GCFC2, FAM217B, MGA, SNX21, PSMC5, S1PR5, SCN1B, SERPINH1, ABHD5, RNF19A, NIPAL1, IGF2BP2, MFGE8, SLC29A1, ELK4, CARD18, ZNF837, TRIB2, SEH1L, CTBP1, RASAL2, P3H4, CPSF4, E2F3, SRSF5, ZNF532, OGDH

Column: 41588_2024_2025_MOESM3_ESM.xlsx-S3-Unnamed_37
Genes (1197): OXR1, RNF217, THUMPD1, KANSL1L, STX4, GADD45B, TPM1, HIGD2A, MTA2, MYADM, SMAGP, CCT2, HDGFL3, CERS5, MND1, CLASP1, ALDOA, INO80B, RBX1, CCDC91, SRSF5, THBS1, IGFBP7, RASA1, PATJ, SYS1, COX17, PPFIBP1, CDK12, MRPL51, BNIP3L, IBA57, FAM174C, SHC2, LONRF1, TNNT1, FAM168B, ATN1, JDP2, TDRD3, MIER1, PCDH7, PTS, RUFY2, MAGIX, ZBTB1, TUBB3, USE1, DDX11, CACNB3, GBE1, EIF4E2, L1CAM, UBA6, KLC2, PIGW, CDC25B, ECHDC1, KAT6B, ANKRD12, INTS10, BCL7B, NT5C, FOXJ2, STAMBP, ARMC10, PPIL2, PAM, TMEM18, DHRS12, CEP97, ISCA1, VEGFA, BORCS7, IRF2BP2, NR2F2, CNOT6, NEDD4L, OCIAD2, KCNIP3, CHD3, WDR7, MRPL43, PSMC5, IRX3, TFIP11, SRCAP, PPP3CB, TRIM47, BLOC1S2, FAM114A1, ZBTB11, KIFC2, USP16, HOXB6, LGALS8, SLC25A38, RHOQ, PBRM1, MSH3, HSP90AB1, PGPEP1, ABHD5, DHX9, CLCN6, DNAJB1, TNPO2, CDK13, ARHGAP21, GPX4, EFCC1, TBX3, PTMS, SFXN5, FAM110C, SVIL, CCDC171, ATRAID, INPP4B, CHD7, FSTL3, GNAI2, SERPINH1, BAG6, TSPYL4, CAMTA2, ARHGEF17, ADNP, ERCC1, LOXL4, CLSTN3, BMP4, TUBB, MIEF2, WSB2, RAB13, ZDHHC14, TSC22D1, ZHX1, CCN1, RASEF, NRDC, MBNL1, PRR14, NDST1, ASAH1, SARS1, EPC2, PHTF1, UBE2M, RBM6, TAFA5, MAPKAPK2, DUSP15, NCF2, VPS25, PFN1, UNG, C10orf143, NAA38, GABBR1, DUSP28, PRAME, MVP, XPO1, MAP3K6, SH3TC2, TLCD1, OPA3, MTIF3, LENG8, NR3C1, OBSL1, EIF5, HNRNPL, CEP95, SLC3A2, USF3, FLII, ARMCX3, TRAPPC13, LGALS1, MAP4K4, YBX3, CIC, TMEM35B, JUND, ELP6, IRF2BPL, MKRN3, SOX12, SPG21, HOXA9, UBE2R2, TMEM17, MFGE8, ZKSCAN2, CLCF1, ALDH16A1, LCOR, ANLN, PTPRK, HOXC11, ACTN1, SMAD5, ABCA3, GMEB2, DAZAP2, FSIP1, MBD3, TSHZ3, SLC39A4, UBQLN1, NFX1, ORAI3, SIX5, CCNL1, CISD2, ZNF432, FBXL17, MYEOV, STK35, ZNF236, SCARB2, MYO1C, TMEM87A, SCN1B, ANXA5, MTHFD1L, BRD2, VEGFB, ENSA, CCDC7, C6orf120, ANKRD52, BTG2, RBBP8, TM4SF19, ERBIN, SRRM2, ZNF215, KIAA1614, LRRC14, GLI3, PUM2, PHC1, GPATCH3, TBKBP1, CHRAC1, EBAG9, TP53, PTP4A2, OGDH, C2CD5, MICALL1, MAP3K2, TAGLN2, PPP1R16A, ATXN2L, GMPR2, ZNHIT6, XBP1, FLNA, CARD18, DBP, HSCB, HMGA2, CDH2, ZNF644, JAG2, IL4I1, RPS6, HIVEP1, PMEPA1, TOB1, PTCH1, USP22, CCDC102A, AVL9, CIRBP, PKP4, VGF, NDUFAF8, TENM3, ERGIC2, BAG2, BPTF, TIPRL, LYRM2, ILRUN, DARS2, STAM2, LAT2, IER5, AKT1S1, GNG12, IQCK, DCAF11, DCPS, TUBA1C, GLUD1, POLR1H, AJUBA, FADS1, ATF7IP, LSP1, NIPAL1, RREB1, DDX31, LASP1, BRD4, RPL26L1, INO80D, TSPYL1, EIF4A2, ITGA3, FANCF, ATXN7, ZNF524, SOX6, MANEA, UBTF, CAPRIN1, ACTG1, PPP1R18, NUDT19, PIK3R1, CLSPN, DDX3X, PLEKHA5, GPAT4, TRIM8, BCAR3, RNF6, ST3GAL2, NDUFS8, COL4A2, GADD45A, RABAC1, DDAH1, CRYM, JADE2, CREBZF, TARBP2, EFHC1, STK32C, NR4A2, SEPHS1, ZNF274, FDXACB1, ARHGEF25, SOD1, ZNF566, CD2BP2, REPIN1, YY1, IL15, TRAM1, TMEM263, NFKB1, AP1M2, SPHK1, RCOR3, CHD4, GTF2I, ATG3, E2F3, MBOAT7, ADCK1, ZNF703, DHRS3, TMBIM4, PPIC, VPS37C, RNF103, CDK2AP1, PTPN2, PTPN18, TPD52L2, ITSN2, ZNF22, GGN, USF2, CUL4B, TEAD2, NDRG2, SCAF8, SINHCAF, STAG1, FRMD5, ARAF, KCTD15, TUBA1A, RRM2, ZBTB7A, NOL3, SEH1L, HOXB2, ISG20L2, SLC61A1, TBCB, YWHAQ, SLC38A2, ETV4, ATXN7L3, KLF12, EP300, AMIGO2, COG1, RUFY1, F12, DNAJB12, FAABTP, RSAD1, SPESP1, PRRT2, RNH1, ASF1A, ABHD12, TMEM53, TTYH3, FZD7, FBXL8, SKIL, STAT6, FUS, ETV6, SPECC1L, POGK, TIAL1, ZCCHC3, DPP10, HOXA11, GCFC2, PPP1R14B, ARF5, MRC2, MED15, RFK, AMPD2, IDH1, AFF1, CDYL2, JADE1, RBM3, KAT5, HNRNPH1, FNDC3A, OTUD5, TMED1, MAPK1IP1L, CNIH3, STARD7, NNMT, RBMS3, H1-0, SMARCB1, PDGFC, TGIF1, DAG1, TNRC6B, MIDN, ARHGEF40, S1PR5, ACVR1, NFYC, PDCD6IP, RFX7, MCM4, ST3GAL6, BRPF3, PNKP, AOPEP, PCBD1, PAN2, LAMA2, TXNDC15, RIPK1, TMEM231, TMEM150A, NIN, MARVELD1, HOXD8, CBFB, GPX8, TMEM214, DDIT4, EPHA2, ZNF687, CKB, ZNF740, PCGF2, RSPH3, DNAJC17, ARID1B, DNAJC9, ARL6IP4, PDLIM4, ING2, AP1AR, ARSJ, KRT8, ENTPD4, ANKIB1, PPP6R1, UHRF1, MN1, HOXA10, RUSC1, CDK9, TSPAN4, MRPL58, IFT140, PAGR1, SIN3A, NUBP1, SREBF1, DNAJC28, MRPL48, BTG3, HOOK2, TOM1, TCF20, ARID1A, ZZZ3, CNN2, IL11, FKBP4, SETD1A, APOLD1, TRIB2, PYGO1, GLI2, SLC35H1, PLCXD2, ZDHHC2, CUEDC1, RALBP1, CDK10, WBP1, RBM18, BAZ1A, YAP1, PDE1C, NRBP1, DPH6, WTAP, EFNA5, ZBTB3, TTL, C19orf53, SLC30A1, NAB1, CCND1, ZFP36L1, ZYX, SKIDA1, INHBA, CYP20A1, TCP11L1, LDB1, ROR2, ADAMTS6, LAYN, ARL4C, PQBP1, PRR5, CGGBP1, ZNF790, ACBD5, IRF3, AHNAK2, H2AZ1, CHTF8, MOB1A, PRSS16, KLHL17, ACAT2, PNRC1, BBC3, SMIM29, MON1B, ACTB, ELK4, ENO1, CHMP4A, NCOA1, ZNF608, CFL1, ELOVL1, TGFB2, FLRT2, LARP1, ST3GAL1, SMC1A, SRSF6, AKAP8, FAM217B, SPACA6, YAF2, S100A2, ITPK1, MLLT6, PPM1A, HOXC4, CPEB4, ZIM2, PEMT, ZNF48, KLHL24, ENDOV, SRSF7, CDKN1A, SAMD1, RSRC1, CDR2, ZNF33B, SMAD7, DEAF1, CCND2, JUNB, WDR82, GALNS, SPRED2, USP5, ZNF532, ANTKMT, ERF, KATNAL1, SYNE1, PPP2CA, ANP32B, EIF1, ALG9, ZNF283, ATP6AP1, HBP1, CLIP4, CCDC97, ARHGEF3, ABI3, HP1BP3, RBBP6, HDLBP, BCL2L1, RFX5, RPL28, TAF8, NHEJ1, BAX, ZNF398, N4BP2, C8orf82, LGALSL, CTDSP1, SIPA1L1, LUC7L2, SPIN1, CDC5L, MYC, COQ7, TBC1D5, SLC43A3, HOXC13, TAF15, UBXN6, ANXA2, CSE1L, ZNF423, SIRT1, P3H3, ZNF503, SNUPN, SPACA9, SMAP1, TMEM135, GPHN, HSPB1, QRICH1, BACH1, ANKRD17, ZNF181, DNAJB5, TMEM242, H4C2, FBXO7, TRIL, SMARCA2, FOXP1, GALNT6, SUMO2, DUSP16, YBX1, BIN1, ZBTB47, ZNF622, SOS1, ZNF837, TSKU, BRMS1L, S100A16, PPP1R13L, CREBL2, TJP2, ADI1, SLC25A51, GABARAPL1, NREP, HIPK3, EOGT, SPTBN1, ZNF335, SLC52A2, AAK1, ARHGEF11, SMC2, CDC42EP4, ZNF114, SIRPA, PPP3CA, PPT2, COMTD1, NFE2L2, SFPQ, SETD5, NME3, HMGN2, PROSER3, TP53I13, CTBP1, AHNAK, PDLIM7, AASDH, WAC, CDC7, TM9SF3, METTL21A, COQ10B, CDK6, KIF1C, TCF7L2, PALLD, KANSL1, PGBD2, TNFRSF12A, CPEB1, CKAP2, WDR26, CFAP418, ANP32E, SPSB2, PHLDA2, ZBTB2, LTBR, RPF1, HLA-C, ARHGEF1, BTBD10, EIF4B, EPM2A, ITGB1BP1, ZNF75A, SNRNP35, C1GALT1, AEN, PCBP1, HAGH, POLE4, PRKCE, VPS9D1, COPS3, MICU2, VLDLR, BICD1, MEPCE, ASH2L, STUB1, P4HTM, ACTL6A, RFNG, FAM13B, CASD1, TPM2, HSPA12A, MCC, HDAC9, NCOA2, FHL2, PSMA4, ZNF514, EDIL3, EMP3, TUBA1B, CREBBP, ZNF142, S100A10, RSBN1L, MIB1, IQSEC1, RUFY3, LRP8, RBM38, PNPLA6, PHYKPL, MOAP1, RNF111, WWTR1, TCEA1, CENPM, ACYP1, SNX5, NNT, MAF, ZFP62, AK4, DOLPP1, CZIB, MEIG1, ZBTB14, WDR46, HHAT, MTMR10, BCL9L, AGPAT5, FAM193B, RARA, YARS2, UGCG, NDUFA6, FANCC, HPS4, SPATA6, CDKN2C, MTUS1, TGFB1, PPP1R11, DHPS, MMS19, CNOT2, NCOR2, FZD6, MAPK6, CPSF7, TMEM254, TINF2, STX3, NAGPA, ZFP36L2, ZNF496, ING1, PPP1R15A, PPP2R5A, TMEM65, TCAIM, CTPS1, RPL15, CDK16, SLC6A8, H1-4, MSANTD3, AP1G2, DNAJC13, ANKRD28, TCIRG1, TMEM200C, SH3GLB1, GAPDH, CATSPERG, CREM, TMEM91, RO60, XRN2, YWHAZ, MGAT4B, PDGFA, CORO2B, PRKRA, FUCA2, SRSF8, SENP7, TSC22D2, SNAPIN, SOWAHC, TOR1AIP1, CLDN12, POLD4, MEIS2, ZBTB35, TPI1, HNRNPD, RNPEPL1, DUSP22, POLR2H, FBRS, KCNC4, SLC29A2, LOC128125822, VANGL2, RRBP1, SLC43A2, FGF11, RIOX1, MYH9, TUBB6, DPY19L3, SMG6, PEX14, GNAS, VAV2, BEX4, PUF60, FHOD1, FMC1, PPP1R9B, P3H4, LIPT2, TET3, MCM7, PKN2, DDB2, COA6, ZC3H14, MIF4GD, DDX43, LUC7L, KAZALD1, SMG1, KMT2D, UPF3A, OARD1, NINL, EEF2, RPP40, RNF19A, ZNF219, HOXC10, ARFGEF1, ZBTB21, WEE1, SEPTIN9, PLEC, APPBP2, HMBS, MED22, PKM, SPOP, RASAL2, LDLRAD4, TENT4A, SDC1, ASXL1, NCSTN, RPL10, LDLR, ZNF384, DTWD2, GTF2A1, PHF19, DRAP1, TROAP, TEDC1, PIGU, PANK1, HOXB9, CHMP3, SPRY2, PSIP1, NRSN2, RPS2, KLF10, PABIR2, SIAH1, MUS81, SETD9, PSORS1C1, SFMBT1, SLC29A1, GASK1B, YLPM1, ORMDL1, NOP56, ZNF768, KLHL5, SMG9, STARD3, MAST4, HSF1, IGFL4, VASP, TUFM, ODF2L, GRID1, CAAP1, CSRNP1, GSE1, KPTN, MNT, PTPN12, PIM3, TBC1D22B, KDM6B, MAGEF1, SRSF2, RHOC, MRPS34, TAF5L, HIVEP2, CPSF4, BHLHE40, UBE2Z, WDR13, WBP1L, SMAD2, PAN3, PSMD2, KLF3, DGKA, XPC, SAP130, HMGB1, EIF4G1, HIRIP3, PCNA, FPGS, SEMA4C, PCGF1, STAG2, LACTB, PHAX, RNF220, CALR, LDHA, MSL1, ZNF827, ZFP69B, SMTN, PCIF1, CENATAC, UBE2D3, HEATR6, NUCLEOLIN, PTMA, COL6A2, CTBP2, ARAP3, SPPL2A, PTOV1, SOX9, SGMS1, CMTM3, RGL2, IGF2BP2, ZNF34, RECQL4, MYO1E, ASPH, ZFAT, CSNK1G2, SEPHS2, AGA, ZNF580, ZDHHC17, FAM111A, GULP1, GABPB2, TRPC1, LCA5, CDC42BPG, CCDC9B, TSPAN5, UXT, FOXC1, UBTD2, NOP53, TJP1, HEXIM1, EVA1C, UBC, SRBD1, NEK7, SHB, NPEPPS, YY1AP1, NHSL3, DDX59, XKR5, PDP1, CFAP410, CD63, HNRNPU, GRINA, ZNF579, SMIM13, ZNF783, FSCN1, BMAL2, CREBRF, LIMD2, DNMT1, SLC19A1, GAS6, KHDC1, HNRNPK, CDIP1, CTDNEP1, JAK1, RPLP0, KLHL42, RANGRF, ZNF668, NFE2L1, PBX2, PYROXD1, VARS1, SLC25A1, CCT6A, ANP32A, PHPT1, C9orf40, CNN3, PHF21A, HNRNPF, SERPINE1, NFKBID, LMO4, TDG, SRF, PPP2R3C, MAZ, DCAF6, SNX21, DDX6, ITGB1, DLG1, MPDU1, COQ10A, SESN1, TFPT, ZNF33A, SLC22A5, GABPB1, CEP135, SP3, ZCCHC18, SLC2A12, CENPH, TRIO, EDEM1, HCFC1, SNX33, SPCS3, LRP10, MTHFS, PIP5K1A, ZNF846, CETN3, SF1, ZEB1, RTL6, TEP1, MATCAP2, LRP11, ENY2, SATB2, PDCL3, ACP7, C1orf53, SAMD4A, TLE3, PURA, JMJD8, MGA, ABCC10, ANKRD54, ZFP64, ARMC5, LMNB1, ATP8B3, FBXL14, FOSB, ZNF713, PRXL2C, WAPL, NUPR1, CD151, TBL1XR1, RPRD2, FAM89B, HMGXB4, HCFC1R1, EIF4G3, UBXN8, ACTR2, RSRP1, LANCL2, DALRD3, SUB1
